Gene lists read by software from the paper's tables and supplementary files (Rummagene). Names were converted to human gene symbols, whatever the organism studied; row order is not kept.

Genes (9): CXCL9 CD163 TREM2 MMP9 CXCL10 MERTK MRC1 IL1B CCR2
Column: jciinsight-11-198074-s125.pdf-2-Unnamed_6

Genes (218): NAAA PDIA4 SLC18A2 TNXB TC2N IRF4 XCR1 CIITA HTRA1 TYMS CD96 TOP2A FCGR2B CD19 LPL CD2 ADM CD200 PLVAP RRM2 CLEC4C HDC IRF8 CPVL FLT4 GZMB MS4A2 EGR2 DERL3 TIE1 IRF7 CD34 CD83 TNC CCDC50 RASGRP1 MCAM FMOD PLIN4 HSPG2 ENG PI16 SEMA4D TIGIT PDIA3 CD79A TCF7 P4HB OAS3 CLEC9A ALG11 JAK3 MYBL2 ABI3BP MYH9 TINAGL1 SAMHD1 POU2AF1 SOST SEMA3C LMNB1 DUX4 NCF1 ANGPTL2 CDC27 NOTCH3 BCL11A SEL1L BANK1 CD14 PIM2 CXCL13 MFAP5 CXCL10 CLPTM1L ZNF683 SLC2A3 ITGAX MAPKAPK2 MX1 STMN1 CD22 HK2 CSF1R SHC1 ADGRE5 LY75 PDGFRB CXCR4 FCER1A SLCO2B1 MMP14 LDHA HYOU1 BATF ERRFI1 CD44 MKI67 EEF1G TUBB TNFRSF13C STAB1 THY1 CD4 MARCO FOXP3 FBLN2 TNFRSF18 CD300A ITGA4 EGR3 ITM2A CCL19 CDKN1A SHANK3 LILRA4 WDFY4 IL33R H2AX KLRK1 PKM IL2RB CD36 CTLA4 CD3E CLDN5 PFKFB3 CIDEC CD79B ASPN COL5A1 SIGLEC6 KLRB1 CD247 EPAS1 AEBP1 CXCL12 SIGLEC1 SEPTIN9 PLIN2 LAT FSTL1 CTSL PLIN1 GZMA ITGB2 COL5A2 IFI44L ADIPOQ GBP5 CD68 IL2RG GATA2 ITGAL CRTAC1 XBP1 CYBB SFRP4 KLRC1 CCN5 CD7 PNPLA2 VCAM1 F7 LRP1 OSGIN1 ACAP1 NDRG1 PRG4 APP MZB1 PECAM1 CLEC10A RASSF4 TNFRSF9 GZMH F13A1 MRC2 DPT KLRG1 FCGR2A CXCL9 IKZF3 COL4A2 CTSG HPGD POSTN CD8A CCL14 LAMP3 CMA1 CCDC80 KCNIP2 TENT5C GBP1 LGMN PODXL COL18A1 PDK1 ANPEP PCNA AQP7 CD1C STAT1 COMP LAG3 ZAP70 SPTBN1 PTPN1 SLAMF7 CSF2RA TFPI FSCN1 COL4A1 KIT PROX1 NR4A1 MS4A1
Column: jciinsight-11-198074-s126.xlsx-Sheet1-Supplementary_Table_2_Top_10_markers_of_identified_cell_clusters

Genes (172): PDGFC IL2RB IL15RA CCL22 CD40LG CXCR5 PDGFRA TNFRSF9 CX3CR1 LTA FLT3LG IFNW1 LTBR TGFBR2 BMP2 IL1R1 IFNAR2 VEGFA CXCL13 CCR7 MET CX3CL1 VEGFB IL26 GHR TNFRSF14 IL9R TNFSF9 VEGFC INHBA TNFRSF21 TNFSF11 FLT3 TNFSF12 HGF IL13 KITLG PDGFRB ACVR1B IL6R IL13RA1 CXCL10 CSF2RA GH1 TNFSF15 IL5RA IFNA7 IL2RA CCL17 LIF FASLG CCL24 CCL19 LEP CCL11 CCL14 CCL23 IL10RA IL23R CXCL6 CSF2RB CXCL2 TNFRSF11A IL11RA PDGFB IL2 TNFRSF1B CCL13 BMPR2 IFNA17 IL3RA CD70 IL6ST ACVRL1 CD27 CXCR6 BMP7 TNFRSF10D TNFRSF10B FAS CCR1 ACVR2A TNFRSF13B CCR8 IL12RB2 IL1RAP TGFB3 TNFSF8 CCL16 BMPR1A NGFR CNTF IFNA8 IL12A CSF1R CCR2 IL10 ACVR1 CCL28 IL1B TNFRSF10A RELT CSF3R CCL18 IL18 TNFRSF17 IL22 TNFRSF8 CXCL12 OSM IL21R LEPR IL10RB IL12RB1 IL2RG IFNGR2 KDR IL7 PDGFA TNFSF13B CCR6 CXCR3 IL1A IL17A PRLR TNFRSF1A IL4R TGFB1 CCR5 TNFRSF6B TNFRSF11B IL12B TNF TGFB2 XCR1 CSF1 XCL2 TNFSF10 CD40 IL6 KIT CXCL16 EGFR CCL7 TNFRSF12A IL17RA IFNA1 IL21 IL18R1 CXCR4 FLT4 IFNAR1 IL18RAP TNFSF4 INHBB IL5 CCR4 CSF2 TNFRSF13C LIFR IFNA2 IFNGR1 CXCL11 TGFBR1 CXCL9 IL15 TNFSF13 EPOR TNFRSF18 TNFSF14 CCL8 IFNG
Column: jciinsight-11-198074-s127.xlsx-Supple_Fig_1h-Average_expression_of_markers

Paper: PMC12890527
